Paper: PMC13700546
Source: Rummagene, which extracts columns of genes from supplementary tables. Genes are given as human symbols even where the study used another organism, and not in the table's order.

Column: v1.xml-Table_5-Gene
Genes (5): DENND4A DNMT3B GNE MYC THY1

Column: v1.xml-Table_6-Antigen
Genes (5): CD34 CD44 GNE ITGB1 PTPRC
